Paper: PMC8836314
Source: Rummagene, which extracts columns of genes from supplementary tables. Genes are given as human symbols even where the study used another organism, and not in the table's order.

Column: pone.0263481.s001.docx-0-Effect_of_placebo_versus_empagliflozin_on_184_cardiovascular_biomarkers
Caption: for a table of the biomarkers measured (Olink cardiovascular II and cardiovascular III) and **S1 Table**  Effect of placebo versus empagliflozin on 184 cardiovascular biomarkers.(DOCX)  Click here for additional data file
Genes (151): CHIT1, IL2RA, SPP1, ADAMTS13, GP6, CCL16, PCSK9, SPON1, PON3, TGM2, TEK, LPL, ALCAM, PGF, IL27, TNFRSF11B, ITGB2, KLK6, CD93, XCL1, CXCL16, GRN, CCL17, AXL, TNFRSF14, SELP, BMP6, RARRES2, IL18BP, CTRC, IKBKG, PDCD1LG2, KITLG, IL17RA, MMP12, CD84, TNFRSF10C, PRTN3, MARCO, PARP1, HBEGF, OLR1, TNFRSF10B, ICAM2, MMP7, IL17D, IL18, GDF2, IDUA, TREML2, HAO1, PRSS27, CA5A, DLK1, TNFRSF1A, FABP2, TFF3, DECR1, IL6, SCGB3A2, BOC, PRELP, MMP3, VSIG2, SLAMF7, TIMP4, TF, MPO, CCL2, CASP3, PI3, CTSD, MMP2, IGFBP2, CCL24, PLAUR, ADM, HSPG2, IL4R, ITGB1BP2, HAVCR1, CD163, VEGFD, DCN, FABP4, PTX3, FGF23, TNFSF13B, SRC, PAPPA, MERTK, IGFBP1, PRSS8, ANPEP, SORT1, CHI3L1, STK4, CPB1, TNFRSF10A, CCL15, PECAM1, CSTB, F11R, TFPI, LTBR, TNFRSF11A, MB, FGF21, THPO, IL6R, NPPB, TNFRSF13B, IGFBP7, CTSL, ANGPT1, TNFRSF1B, AGRP, LEP, CTSZ, ACE2, SOD2, FAS, REN, IL36R, CNTN1, CD40LG, CPA1, CDH5, IL16, SELPLG, CXCL1, PGLYRP1, TRAP, SPON2, RETN, MEPE, THBS2, MMP9, EGFR, SERPINA12, CCL3, EPHB4, SELE, GLO1, CEACAM8, AZU1, GDF15, SIRPA, AMBP, COL1A1, CD4
